Gene lists read by software from the paper's tables and supplementary files (Rummagene). Names were converted to human gene symbols, whatever the organism studied; row order is not kept.

Genes (27): OLFM1, WDR37, VPS26C, VAMP2, ASB13, NKX3-2, MACROD2, BICD1, AVL9, FANCF, PCDH7, ZDHHC17, ATP12A, SV2B, TENM4, F9, PIK3R4, STPG2, GATA6, MYOM2, MAGEB18, EPHA2, FAM184A, CPQ, DLG2, AGO2, GTF3C1
Column: ab-25-0126.nxml-Table_1-Nearest_gene3

Paper: PMC12580961
